Paper: PMC4406750
Source: Rummagene, which extracts columns of genes from supplementary tables. Genes are given as human symbols even where the study used another organism, and not in the table's order.

Column: pone.0124254.s001.xlsx-Sheet1-Unnamed_0
Caption: the datasets. There are 366 MEGs with either 2 or 3 forms of evidence (**S1 Dataset**)  An excel file containing the complete list of multi-evidence genes.(XLSX)  Click here for additional data file
Genes (294): CD96, H4C1, COLQ, SLC5A1, CRISPLD2, FOXF2, VWA1, MGAT4C, FPR2, MAL, SLC43A3, C11orf21, PRKAA2, PLCH2, HIPK3, CRIM1, SHANK2, DRC1, MS4A3, C8A, SLC7A2, CDC42EP1, BMX, LYZL4, CYP17A1, IDO2, OAS3, FABP5, DIO2, DTNA, MMP27, SZRD1, BTNL2, CRYM, ARPP21, KRTAP9-8, CTXN3, KCNIP3, ANXA6, MROH7, RHBDF2, DAOA, RASSF5, SLITRK2, ATXN7L1, SEMA3F, CLDN12, ZMAT4, TP63, GLDN, GPR55, BTBD3, NCOA7, SLC44A4, TTC22, IZUMO1R, RNF144B, EVI2A, FPR3, DAPL1, IL27RA, RAB17, MC3R, PTPN7, KIR3DL1, KRT26, OTX2, AXIN2, LIN28B, DNAH2, HK2, ACSM5, RNF39, RNPS1, TPRG1, LDLRAD4, ARMC3, FKBP5, CCDC198, GFAP, KLHL40, STON2, CFAP97D1, PRKAG3, CHST6, GTSF1, OR10J1, DTHD1, MUC12, CCL18, BMAL2, GAB2, DBH, FZD6, APOBEC3B, TNFSF10, SOSTDC1, KCNAB1, FGF19, AKAP19, TREH, ROBO4, ELAVL4, LMO7, MFSD6L, PLAAT5, MYBPC1, DLGAP1, WFDC11, TTLL6, RUNX2, AFAP1L2, GCLC, FRMD6, MEOX1, GGT1, MBP, CYSLTR1, SLC25A45, IL22RA1, GSPT1, ZC3H12D, MX2, DCT, MAF, ALOX12, WNT10A, FGD5, TMEM196, SLMAP, APOL6, CILP2, SCN3B, KCNS1, CARD16, SIGLEC1, S100A5, CHIA, BHLHE22, MCCD1, SLC14A1, KNCN, NAV1, KRT78, HCAR1, ESR1, UGT2A3, SAA1, NRROS, LMNTD1, ADAMTS15, LYNX1, NPHS2, SCNN1A, ANGPT2, SLC4A2, FAM9A, RORC, G6PC1, SOHLH1, CYP2F1, SYNE1, ARHGAP24, SRGN, PIWIL2, TBR1, SLC4A1, PLA1A, SPACA5, NRAP, CRIP1, TNNT3, AGXT, LAIR1, PGA3, ZBTB32, DLG2, NCAM2, CLUL1, CD93, ANK1, MSX2, MYOC, CCL15, CCR2, COL23A1, GIMAP4, OR51E2, CDH5, TACC2, SLAMF8, SOX2, STAB2, VCX2, GARIN5B, DPYSL5, IL23R, SLC38A2, APCDD1, USP46, ABCA6, FAM187B, CD274, AIM2, C1QB, ANGPT1, KCNH2, MMP13, ENDOU, RGS22, NIBAN2, SPOCK3, APBA2, TP53AIP1, DPYSL2, EPS15, CLEC12A, SCML4, CXCL10, LGI1, SLC2A2, STEAP1, SDK1, COL9A3, PGLYRP3, IL1RN, NOD2, SELENOP, PALLD, TNFSF8, OPN1SW, RORA, BICRAL, TCF21, SPATA12, PRKCG, NRXN2, LIMCH1, S100A9, VWA3B, FMN1, GPX3, SYNPO, COBL, LHFPL2, STUM, OPRPN, BAIAP2L2, SAA2, KRT5, OTOL1, CYB5R3, C1orf210, PDE4D, NHERF2, DUOX2, TLE6, ANOS1, GBX1, COLEC11, QSOX2, TSPAN32, CARD11, TOM1L1, CNTNAP4, P2RX7, RIN2, ASB2, LRRC15, TAFA3, PLCZ1, ADAMTS4, TRPM1, LDB3, TREM2, TLX1, TGFBR1, NAV2, MATN2, CSGALNACT1, PDE10A, GLP2R, TRIL, KRTAP17-1, KIAA1671, ALDOB, HPSE, CYP1A1, EDNRB, MYO1G, PAPPA, PLEKHG6, CFAP95, TEKTL1

Column: pone.0124254.s001.xlsx-Sheet1-Unnamed_1
Caption: the datasets. There are 366 MEGs with either 2 or 3 forms of evidence (**S1 Dataset**)  An excel file containing the complete list of multi-evidence genes.(XLSX)  Click here for additional data file
Genes (15): BATF, SYNGR1, ARAP1, CD40, AFF3, JAZF1, FLI1, ARHGEF3, IFI16, SPRED2, IFNGR2, APOM, IRF8, ZNF438, HLA-DRB1

Column: pone.0124254.s001.xlsx-Sheet1-Unnamed_2
Caption: the datasets. There are 366 MEGs with either 2 or 3 forms of evidence (**S1 Dataset**)  An excel file containing the complete list of multi-evidence genes.(XLSX)  Click here for additional data file
Genes (23): CTLA4, KIF5A, IRF5, PTPN22, PRKCH, UBASH3A, IL2RA, P2RY10, PLD4, OLIG3, ACOXL, IL21, HLA-G, HLA-DQA2, CD226, IKZF3, HLA-DRA, TRHDE, PTPN11, IL2, IRF4, PADI4, IL2RB

Column: pone.0124254.s001.xlsx-Sheet1-Unnamed_3
Caption: the datasets. There are 366 MEGs with either 2 or 3 forms of evidence (**S1 Dataset**)  An excel file containing the complete list of multi-evidence genes.(XLSX)  Click here for additional data file
Genes (7): LBH, ELMO1, ETS1, CSF2, HLA-DQA1, AIRE, CASP8
